Paper: PMC5095033
Source: Rummagene, which extracts columns of genes from supplementary tables. Genes are given as human symbols even where the study used another organism, and not in the table's order.

Column: oncotarget-07-36711-s002.xlsx-Table_S1-Differentially_expressed_genes_between_RMEL3_High_X_RMEL3_Low_TCGA_groups_adjusted_p-value_0_00001_and_log2_fold_change_-2_or_2
Caption: change <-2 or >2, adj. p-value <0.00001, n= 260 genes; Figure 3B and 3C; **Supplementary Table S1**
Genes (258): ABCA10, ABCA6, ABCA8, ABCA9, ABCC11, ABTB3, ACAN, ADAMTS8, ADCY2, ADGRD1, ADRA2B, AGTR1, AJAP1, ALDH3B2, AMY1A, ANGPTL7, ANO2, ANPEP, AP1M2, AQP3, ARHGAP6, ARHGAP8, ART3, ATP1A2, ATP1B2, ATP6V0D2, BANK1, BICDL2, BLK, BMX, BNC1, BNIPL, C1QTNF3, CAPNS2, CAPS, CCBE1, CCL21, CCN6, CD177, CD19, CDA, CES1, CFAP61, CHAD, CHIT1, CHRDL1, CHRM1, CHRM3, CLCA2, CLIC3, CNFN, CNTN4, CNTN6, CNTNAP4, COL11A2, COL22A1, COL7A1, COL9A1, COL9A3, CPN2, CR2, CRLF1, CRYBG2, CSTA, CXCL14, CXCL3, CXCR5, CYP4F22, CYSRT1, DACH1, DEFB1, DES, DHH, DHRS9, DMRTA1, DNASE1L3, DNER, DPP4, ECRG4, EMILIN3, ENTPD2, EPCAM, EPHA4, EPHX3, EPN3, EVPL, F5, FAM107A, FAM131B, FCAMR, FCER2, FCRL1, FCRL2, FERMT1, FGF5, FGFR2, FLNC, FOXJ1, FREM1, FREM2, G0S2, GAD2, GADL1, GAL3ST1, GAP43, GJB5, GPR85, GPX2, GRHL2, GRIA2, GRIK3, GSDMC, HCN1, HES2, HP, HS3ST2, INHA, ITGA10, ITGB6, ITIH5, KANK4, KCNA6, KCNIP1, KLHDC8A, KLK13, KRT15, KRT80, KRT9, LAMC2, LCN2, LGALS12, LGR5, LIFR, LIX1, LVRN, LYPD3, MAGEC2, MAL2, MAMDC2, MCF2, MEGF10, MGP, MGST1, MMP1, MMP10, MRGPRX3, MS4A1, MSMP, MYBPC1, MYT1, NAPSA, NCCRP1, NDST3, NIBAN3, NR5A1, NTRK1, OLIG1, OTOR, PAEP, PCSK9, PDPN, PDZK1IP1, PI3, PKP3, PLAAT5, PLAU, PLN, POU3F3, PPP1R1B, PRG4, PRH2, PROM2, PTN, RAB25, REG1A, RELN, RGS5, RHCG, RHOV, RRAD, RYR2, S100A14, S100A2, S100A8, S100A9, S100P, SCNN1B, SCUBE1, SDR16C5, SEMA3E, SERPINA3, SERPINA5, SERPINB4, SERPINB7, SFTPA2, SFTPB, SH3RF2, SLC15A1, SLC16A6, SLC17A6, SLC24A4, SLC38A8, SLC9A3, SLPI, SMR3B, SNCAIP, SNORC, SOD3, SORCS2, SP5, SPIB, SPOCK3, ST6GALNAC1, ST8SIA5, STAC2, STAP1, SULT1E1, SULT2B1, SYNC, SYNM, SYTL5, TAFA2, TBX1, TCF21, TCL1A, TEKT5, TESC, TGFA, TGM1, THBS2, THSD7A, TIMD4, TMEM100, TMEM156, TMEM45B, TMEM59L, TMPRSS11D, TMPRSS4, TMPRSS9, TNMD, TNS4, TP63, TPRG1, TPTE, TRIM67, TSPAN8, TTYH1, VCX, VCX3A, VIPR1, VIT, VPREB3, WFDC1, WFDC2, WFDC5, WNT16, ZCCHC12, ZNF750

Column: oncotarget-07-36711-s002.xlsx-Table_S2-Microarray_of_RMEL3_knockdown_A375-SM_melanoma_cells_p-value_0_01_and_log2_fold_change_-0_5_or_0_5
Caption: change <-2 or >2, adj. p-value <0.00001, n= 260 genes; Figure 3B and 3C; **Supplementary Table S1**
Genes (2465): A4GALT, AADAT, AARS1, ABCB1, ABCC10, ABCC5, ABCF2, ABHD12, ABHD14B, ABHD15, ABHD17C, ABHD2, ABHD6, ABI2, ABL2, ABLIM3, ACACA, ACAD10, ACAD11, ACAT2, ACER3, ACOT11, ACOX1, ACOX2, ACP5, ACTA2, ACTN1, ACTR10, ACTR1A, ACTR1B, ACYP1, ADAM10, ADAM19, ADAM23, ADAMTSL5, ADAP1, ADAR, ADAT1, ADCK2, ADCY1, ADCY9, ADGRE1, ADGRG1, ADGRL4, ADI1, ADK, ADNP, ADO, ADPGK, ADPRHL1, ADRA2A, ADSS1, AEBP1, AEN, AFAP1L1, AFAP1L2, AFF4, AFMID, AGAP3, AGBL5, AGPAT1, AGPAT5, AHNAK, AHNAK2, AIF1L, AIFM1, AK3, AKAP12, AKAP17A, AKAP7, AKIRIN1, AKR1B1, AKR1C2, AKR1C4, ALDH1L2, ALDH4A1, ALDH5A1, ALG10B, ALKBH5, ALKBH8, AMACR, AMDHD2, AMFR, AMOT, ANAPC1, ANGEL1, ANGPTL4, ANK3, ANKDD1A, ANKHD1-EIF4EBP3, ANKRD10, ANKRD11, ANKRD13A, ANKRD27, ANKRD29, ANKRD35, ANKRD37, ANKRD46, ANKRD6, ANKRD9, ANLN, ANO10, ANP32A, ANXA13, ANXA6, AP1B1, AP1M1, AP1S1, AP2A1, AP2B1, AP3D1, AP3M2, AP3S1, AP3S2, AP4B1, AP4E1, AP5Z1, APEX1, APEX2, APH1B, APLP2, APOBEC3B, APOBEC3D, APOC1, APOC2, APOD, APOE, APOO, APOOL, APP, APPL1, ARAP1, ARC, ARF4, ARF5, ARFGAP1, ARG2, ARHGAP1, ARHGAP17, ARHGAP19, ARHGAP21, ARHGAP22, ARHGAP23, ARHGAP30, ARHGAP32, ARHGDIB, ARHGEF10, ARHGEF11, ARHGEF16, ARHGEF18, ARHGEF19, ARHGEF3, ARHGEF6, ARID3A, ARIH2, ARL1, ARL16, ARL4A, ARL5A, ARL9, ARMC10, ARMC9, ARMCX1, ARMCX3, ARNT2, ARPP19, ARPP21, ARSA, ARSJ, ARSL, ART3, ASB1, ASCC2, ASIC1, ASL, ATAD2, ATAD3A, ATF4, ATF5, ATF7IP2, ATG12, ATG2A, ATL3, ATOSB, ATP10B, ATP1B2, ATP1B3, ATP2A2, ATP2B4, ATP5F1A, ATP5PB, ATP6V0A1, ATP6V0A2, ATP6V0A4, ATP6V0B, ATP6V0C, ATP6V0D1, ATP6V0E1, ATP6V1A, ATP6V1C1, ATP6V1G2, ATP7A, ATP9A, ATPAF1, ATXN1, AURKA, AURKB, AVL9, AVPI1, AXIN1, AXL, AZIN1, B2M, B3GAT3, B3GLCT, B3GNT6, B4GALNT1, B4GALT5, B4GALT7, BAALC, BACE2, BAG5, BAGE, BAGE4, BAIAP2, BAMBI, BARD1, BAX, BBS1, BBS4, BBS7, BCAR1, BCAT2, BCL2, BCL2L11, BCL2L13, BCL7B, BCS1L, BEST1, BET1L, BEX1, BGN, BHLHE40, BICRAL, BIN3, BIRC5, BLOC1S5, BLTP3A, BLVRB, BMP2, BMP8B, BNIP3L, BPGM, BPNT1, BPNT2, BRCA1, BRD8, BRI3BP, BRINP2, BRIX1, BRPF1, BRSK1, BSG, BTBD2, BTBD3, BTBD7, BTF3, BTG1, BUB1, BUB1B, C1GALT1C1, C2CD5, CAB39L, CABYR, CACNA1H, CACNB3, CADM1, CALM3, CALR, CALU, CAMKV, CAMP, CAPN1, CAPN14, CAPN2, CAPN3, CAPRIN1, CARHSP1, CARMIL1, CASP2, CAV1, CAV2, CAVIN1, CAVIN3, CBLN1, CBR1, CBR3, CBX1, CBX3, CBX6, CBX7, CCAR2, CCDC107, CCDC117, CCDC24, CCDC34, CCDC47, CCDC50, CCDC6, CCDC77, CCL2, CCL20, CCM2, CCN6, CCNA2, CCNB1, CCNB2, CCNE1, CCNE2, CCNF, CCNO, CCNYL1, CCP110, CCR10, CD163L1, CD276, CD46, CD52, CD68, CD70, CD99, CDC20, CDC25C, CDC34, CDC42EP2, CDC45, CDC50A, CDCA2, CDCA3, CDCA5, CDCA7, CDCA8, CDCP1, CDH15, CDK10, CDK18, CDK19, CDK2, CDK2AP2, CDK5R1, CDKAL1, CDKL3, CDKN1A, CDKN1C, CDKN2AIP, CDKN3, CDR2, CDR2L, CEMIP2, CEND1, CENPA, CENPH, CENPK, CENPM, CENPN, CENPV, CEP104, CEP41, CEP55, CEP57, CEP68, CEP78, CEPT1, CERCAM, CERS5, CERT1, CFD, CGN, CHAF1B, CHAMP1, CHCHD10, CHCHD4, CHCHD6, CHD7, CHEK1, CHFR, CHI3L2, CHN1, CHN2, CHPF, CHPF2, CHPT1, CHRNA6, CHST12, CHST2, CHST7, CHTF18, CIAO1, CIAO2A, CIAO2B, CIDEC, CILK1, CIPC, CIRBP, CITED1, CITED2, CITED4, CKAP2, CKAP2L, CKAP4, CKB, CKLF, CKMT1A, CKS1B, CKS2, CLCN5, CLDN15, CLEC2D, CLEC3B, CLIC1, CLIP3, CLMN, CLN8, CLPTM1, CLSTN1, CLTB, CLTCL1, CMTM3, CMTM4, CNBP, CNEP1R1, CNNM3, CNOT12, CNOT2, CNOT3, CNOT6, CNOT7, CNPY4, CNTF, COA3, COBLL1, COG3, COG6, COL12A1, COL13A1, COL15A1, COL18A1, COL1A2, COL22A1, COL27A1, COL5A2, COL6A3, COL8A1, COL9A3, COLEC12, COLGALT2, COMMD10, COMTD1, COPB2, COPZ2, COQ2, COQ5, COQ8A, CORO1A, CORO1C, CORO2A, CORO7, COX10, COX6C, COX7B2, CPEB1, CPN1, CPNE1, CPOX, CREB5, CREG1, CRELD1, CRELD2, CRIP2, CRLS1, CROT, CRTAP, CRY2, CRYAB, CS, CSGALNACT1, CSK, CSMD1, CSNK1G1, CSNK1G3, CSNK2B, CSPG5, CSRNP1, CSRP1, CSRP2, CST1, CST2, CSTB, CT45A1, CTCF, CTCFL, CTDSPL, CTHRC1, CTNNAL1, CTPS2, CTSA, CTSC, CTSF, CTSK, CTSV, CUBN, CUL4B, CUTA, CUX1, CX3CL1, CXADR, CXCL16, CXCL8, CXXC5, CYB561, CYB561A3, CYB561D1, CYB5D2, CYB5R3, CYBRD1, CYFIP2, CYGB, CYP1A1, CYTH1, CYTH3, CYTL1, DACT1, DAGLB, DAP, DAPK3, DAZAP2, DBNDD2, DBT, DCAF6, DCBLD1, DCN, DCP2, DCSTAMP, DCT, DCTD, DCTN1, DCUN1D4, DDB1, DDHD2, DDR1, DDR2, DDX21, DEAF1, DEF8, DENND10, DENND11, DENND2B, DEPTOR, DERA, DERL2, DESI2, DFFA, DGKA, DGKD, DHCR7, DHDDS, DHRS1, DHRS11, DHRS13, DHRS7, DHTKD1, DIAPH1, DIAPH3, DICER1, DIMT1, DIP2B, DISP1, DISP2, DKK3, DLGAP4, DLGAP5, DLK1, DLK2, DLL3, DLX5, DMAC2L, DMKN, DMRT2, DNAH2, DNAH9, DNAJB11, DNAJB5, DNAJB9, DNAJC12, DNAJC22, DNAJC25, DNALI1, DNASE1L1, DNER, DNHD1, DOCK6, DOP1B, DOT1L, DPAGT1, DPCD, DPH2, DPH3, DPM3, DPP3, DPP7, DPP9, DPY19L1, DPY19L4, DPY30, DPYD, DRAM1, DRC9, DRD4, DSCC1, DSTYK, DTL, DTX3, DUS1L, DUS2, DUSP10, DUSP23, DUSP3, DUSP6, DUT, DXO, DYNC1H1, DYNC2I2, DYNLL2, DYNLT1, DYRK3, E2F2, E2F3, E2F5, EARS2, EBF3, ECE2, ECSCR, ECT2, EDA2R, EDEM1, EDEM2, EEF1A2, EEIG1, EFHD1, EGF, EGR1, EGR2, EHD1, EHD2, EHD3, EHD4, EIF1AX, EIF1B, EIF2AK1, EIF2AK3, EIF2AK4, EIF4A2, EIF4EBP2, EIF4G1, ELAPOR1, ELAPOR2, ELK3, ELMO1, ELMOD1, ELOVL1, ELOVL2, ELOVL4, ELP4, EMG1, EML1, EML2, EMP1, ENC1, ENDOD1, ENG, ENO2, ENO3, ENPP1, ENSA, ENTPD6, ENTREP3, EPB41L2, EPB41L3, EPB41L5, EPDR1, EPHA3, EPN1, ERCC1, ERCC6L, ERCC8, ERGIC1, ERLIN1, ERMP1, ERO1A, ERP29, ERRFI1, ESPN, ESYT2, ETF1, ETFB, ETS2, ETV2, ETV5, EVI2A, EXO1, EXOSC10, EXOSC5, EXOSC6, EXOSC7, EZR, F2RL2, FABP4, FABP7, FAM107B, FAM110B, FAM111A, FAM178B, FAM180A, FAM20C, FAM24B, FAM3C, FAM50A, FAM53A, FAM78B, FAM89B, FANCD2, FANCE, FANCG, FANCI, FARP1, FARP2, FASTK, FAT1, FAT3, FBH1, FBLN1, FBLN2, FBLN7, FBXL12, FBXL18, FBXO10, FBXO17, FBXO32, FBXO34, FBXO45, FBXO5, FBXW2, FBXW4, FBXW5, FCGR2A, FDXR, FEN1, FEZ1, FGF13, FGF2, FGFBP2, FGFRL1, FHDC1, FHIP2A, FHL2, FHOD1, FICD, FKBP15, FKBP1A, FKBP4, FKRP, FLII, FMNL2, FN1, FN3KRP, FNBP1, FNBP1L, FNDC3A, FNTA, FOCAD, FOSB, FOSL1, FOXA3, FOXD1, FOXD3, FOXM1, FOXO3, FREM1, FRMD3, FRMD4A, FRMD5, FSCN1, FST, FSTL1, FUCA1, FXYD1, FXYD5, FYB1, FYN, FYTTD1, FZD7, FZD9, G6PC3, G6PD, GABARAPL1, GABBR1, GABRB3, GALC, GALNT5, GAP43, GAPDHS, GAS7, GATAD2A, GBA1, GBE1, GBF1, GBP2, GCAT, GCDH, GCLM, GCNT2, GEM, GFPT1, GFPT2, GGACT, GHR, GINS2, GINS3, GINS4, GIT1, GJB1, GK5, GLCE, GLDC, GLI3, GLIPR1, GLIS3, GLOD4, GLRX, GLT8D2, GMCL1, GMPPB, GNA11, GNA12, GNB2, GNG11, GNG12, GNG2, GNG4, GNPDA1, GOLGA3, GOLIM4, GOSR2, GPD1L, GPM6B, GPNMB, GPR162, GPRIN1, GPS2, GPSM1, GPT2, GPX3, GPX4, GRAMD2B, GRAMD4, GRB2, GRPR, GSTA4, GSTM1, GSTM2, GTF2F2, GTF2IRD2B, GTF3C1, GTPBP8, GTSE1, GUK1, GUSB, GYPC, H1-10, H1-2, H2AC19, H2AC6, H2AZ1, H2BC11, H2BC12, H2BC21, H3-3B, H4C14, H4C15, H4C3, H4C8, HABP4, HADH, HAGHL, HAPLN1, HARS2, HAS3, HAUS8, HBP1, HBQ1, HCFC1, HDAC4, HDAC6, HDAC8, HDDC2, HEATR3, HEATR5A, HECTD3, HELZ2, HERC5, HERPUD1, HERPUD2, HEXIM2, HEY2, HFE, HGS, HIP1, HIPK2, HIRIP3, HJURP, HK2, HLA-B, HLA-DMA, HLA-DMB, HLCS, HLTF, HLX, HM13, HMGA2, HMGB1, HMGB2, HMGB3, HMGN2, HMMR, HMOX1, HNRNPAB, HNRNPDL, HNRNPUL2, HOMER3, HOXB7, HOXB8, HOXC13, HOXC6, HOXD1, HPS1, HPS5, HRK, HS1BP3, HS3ST3A1, HSBP1, HSD17B12, HSPA12A, HSPA1A, HSPA1B, HSPB3, HYI, HYLS1, HYOU1, ICA1, ICAM1, ICAM3, ID1, IDH3G, IDS, IDUA, IER3, IFFO1, IFFO2, IFI16, IFITM1, IFT38, IFT70A, IGF2BP2, IGFBP3, IGFBP4, IGSF11, IGSF3, IL10RB, IL13RA1, IL17RC, IL1RAP, IL21R, IL24, IL27RA, IMPDH1, INCENP, INF2, ING4, INO80D, INPP1, INPP5D, INPP5K, INSIG1, INTS2, IPO11, IPO8, IQCC, IQCK, IQSEC1, IRAK1, IRF2BP2, IRF7, IRF9, IRS1, IRX3, IRX5, ISCA2, ITGA1, ITGA11, ITGA2, ITGA3, ITGA5, ITGA6, ITGB1, ITGB3, ITIH6, ITPR1, ITPRID2, IVD, JADE1, JADE2, JAG2, JAZF1, JMY, JOSD2, JUN, JUND, KANK2, KAT2A, KAT2B, KBTBD11, KBTBD6, KBTBD7, KCNAB1, KCNG1, KCNK5, KCNK6, KCNMA1, KCNMB4, KCNN4, KCNS3, KCTD10, KCTD6, KDELR1, KDELR2, KDELR3, KDM3B, KDM5B, KDM6B, KIAA0319L, KIAA1143, KIF11, KIF13B, KIF15, KIF16B, KIF20A, KIF22, KIF23, KIF2C, KIF4A, KIFAP3, KIFC1, KIZ, KLC1, KLF11, KLF2, KLF6, KLHDC8B, KLHL12, KLHL2, KLHL24, KLHL28, KLHL42, KLK3, KRAS, KRT15, KRT18, KRT80, L2HGDH, LACTB, LAD1, LAMA4, LAMA5, LAMB1, LAMC3, LAMP1, LAMP2, LAMTOR5, LANCL1, LAPTM5, LATS2, LBH, LCMT1, LCN2, LCOR, LCP1, LCTL, LDB2, LDOC1, LEF1, LEMD1, LEO1, LEPR, LEPROT, LETM1, LGALS3, LGALS7, LGALS7B, LHFPL2, LHFPL6, LHX1, LIAS, LIMK1, LINGO1, LIPA, LIPC, LIX1L, LLGL1, LMAN2L, LMF2, LMNA, LMTK3, LOXL3, LPAR6, LPCAT3, LPGAT1, LRATD2, LRCH2, LRCH3, LRFN3, LRFN4, LRG1, LRGUK, LRP1, LRP11, LRP3, LRP5, LRP8, LRPAP1, LRRC1, LRRC45, LRRC49, LRRC59, LRRC8A, LSM3, LSS, LTBP4, LXN, LY96, LYAR, LYN, LYPD1, LYPLA2, LYRM1, LYRM2, LYRM4, LYRM7, LZTFL1, MACO1, MACROH2A1, MAD2L1, MAD2L2, MAF, MAFG, MAGEA1, MAGEA10, MAGEB2, MAGED1, MAMDC2, MAMLD1, MAN1A2, MANBAL, MANF, MANSC1, MAOA, MAP1A, MAP1LC3A, MAP1S, MAP2, MAP3K12, MAP3K3, MAP4, MAP4K5, MAP6D1, MAP7D1, MAPK6, MAPK8IP3, MAPK9, MAPKBP1, MAPRE3, MARCKS, MARK2, MATCAP1, MATK, MATR3, MAVS, MAX, MAZ, MBD6, MBIP, MBLAC2, MBNL1, MBOAT7, MBTPS1, MCEE, MCF2L, MCFD2, MCM10, MCM4, MCM5, MCM6, MCM7, MCM8, MCRIP1, MDK, MED16, MED19, MED24, MED30, MED6, MED8, MEF2C, MEF2D, MEGF8, MEGF9, MEIS1, MELK, METRNL, METTL13, METTL15, METTL21A, MEX3B, MFAP2, MFN1, MFSD6, MGAM, MGAT1, MGAT2, MGAT4B, MGLL, MGP, MIB2, MICA, MICAL1, MICALL1, MICB, MID1, MID1IP1, MIEF1, MIER2, MIF4GD, MIOS, MITF, MIX23, MKNK2, MLANA, MLKL, MLLT11, MMD, MMP1, MMP3, MN1, MND1, MNS1, MOAP1, MOB3A, MOGS, MORN2, MOSPD2, MOV10, MPC1, MPC2, MPHOSPH8, MPP4, MPRIP, MPST, MPV17L2, MPZ, MR1, MRE11, MRFAP1L1, MRGPRX3, MRI1, MROH1, MRPL3, MRPL4, MRPL48, MRPL51, MRPS10, MRPS21, MRPS24, MRPS30, MRPS35, MRPS6, MRTFA, MSC, MSH6, MSI2, MSRA, MST1, MSTO1, MT1A, MT1E, MT1F, MT1G, MT1X, MT2A, MTA1, MTFR1, MTHFD1L, MTHFD2, MTHFS, MTMR2, MTSS1, MTUS1, MTX3, MUC1, MVD, MVP, MXRA5, MXRA7, MYADM, MYBL1, MYC, MYD88, MYH10, MYH9, MYL5, MYL6, MYO1B, MYO1C, MYO1D, MYO9B, MYOF, MZF1, NAAA, NABP2, NACAD, NADK, NADSYN1, NAGK, NANOS1, NAPB, NASP, NCALD, NCAPD3, NCAPG2, NCK2, NCKAP5L, NCOA3, NCOA6, NCOA7, NCOR2, NCS1, NDC1, NDFIP1, NDFIP2, NDRG3, NDUFS3, NDUFV1, NECAP2, NECTIN2, NECTIN3, NEK2, NELL1, NEMP1, NEMP2, NEU1, NFIA, NFIB, NFIC, NFKBIA, NGDN, NGFR, NHS, NIBAN1, NICN1, NID1, NIF3L1, NINJ2, NIP7, NIPA1, NIPAL3, NISCH, NKD1, NLGN1, NLGN4X, NME2, NME6, NMNAT1, NNMT, NOC4L, NOL6, NOMO1, NOMO2, NOMO3, NOX4, NPAS1, NPAS2, NPC1, NPHP1, NPL, NPTN, NPTX2, NPW, NR4A2, NRAS, NRBP2, NRDC, NRGN, NRP1, NSDHL, NSG1, NT5E, NT5M, NTAQ1, NTN1, NUAK1, NUDT1, NUDT14, NUDT15, NUDT18, NUDT2, NUDT22, NUDT3, NUDT6, NUMB, NUP43, NUP62, NUP98, NUSAP1, NXF1, NXPE3, OAF, OAS3, OAT, OAZ2, ODF2, OIP5, OLFML3, OLIG1, OPHN1, OPLAH, OPN3, OPRL1, OSBP, OSBPL10, OSBPL2, OSBPL3, OSBPL6, OSMR, OSTC, OSTM1, OTUD1, OVCA2, P2RX4, P2RX6, P2RX7, P2RY11, P3H1, P3H2, PAAF1, PACS1, PAGE1, PAK1, PAK4, PALLD, PALM, PALMD, PAOX, PAPPA, PARD6G, PARP9, PARVB, PBK, PCBP2, PCBP4, PCCB, PCDH12, PCDH7, PCDHB16, PCDHB2, PCDHB3, PCDHB5, PCDHGB1, PCLAF, PCMTD2, PCNA, PCNX2, PCNX3, PCOLCE, PCSK6, PCYOX1L, PCYT2, PDCD2, PDCD6IP, PDCL3, PDE1C, PDE2A, PDE3B, PDGFRA, PDGFRL, PDIA4, PDK4, PDLIM3, PDP1, PDRG1, PDS5A, PDSS2, PDZD4, PDZRN3, PEA15, PELI2, PELO, PEX13, PEX19, PEX5, PFKFB3, PFKP, PGAM5, PGGHG, PGK1, PGLS, PGM2, PGM3, PGPEP1, PGRMC1, PHF11, PHF19, PHLDA1, PHLDB3, PHYH, PHYKPL, PICK1, PIGB, PIGH, PIGM, PIGY, PIH1D1, PIK3IP1, PIK3R2, PIK3R3, PIMREG, PINX1, PIP5K1C, PITPNM1, PITRM1, PKD1, PKD1L2, PKN1, PLA1A, PLA2G15, PLAUR, PLCB1, PLCD3, PLCG2, PLD6, PLEC, PLEKHA1, PLEKHB2, PLEKHG1, PLEKHH1, PLEKHH3, PLEKHM1, PLEKHM2, PLEKHO1, PLIN3, PLK2, PLK4, PLOD2, PLOD3, PLP1, PLPP5, PLPPR2, PLS3, PLSCR3, PLXNA1, PLXNA3, PLXNB1, PLXNB2, PLXNB3, PMAIP1, PMEL, PMEPA1, PMM2, PMP22, PMS2, PNMA1, PNMA8A, PNO1, PNPLA6, POC1A, POC1B, PODXL, POGLUT1, POLA1, POLD1, POLD4, POLDIP3, POLE, POLE2, POLE4, POLR2I, POLR2J3, POLR2L, POLR3F, POMGNT1, POPDC1, POPDC3, POR, POU3F2, PPARA, PPARG, PPARGC1A, PPFIBP1, PPFIBP2, PPHLN1, PPIB, PPIC, PPIE, PPM1B, PPM1D, PPME1, PPP1CB, PPP1R12C, PPP1R14B, PPP1R15A, PPP1R18, PPP1R1B, PPP1R1C, PPP1R2, PPP1R3C, PPP2R2B, PPP2R3A, PPP2R3B, PPP2R5B, PPP3CC, PPP4R1, PPP4R3A, PPT2, PRAG1, PRC1, PRDM1, PRDM7, PRDM8, PRDX5, PRELID1, PREPL, PRIM1, PRKAA1, PRKAG2, PRMT2, PRMT3, PROCR, PRPF19, PRPH, PRPSAP1, PRR11, PRR16, PRR4, PRRC1, PRRG2, PRSS23, PRSS33, PRSS35, PSIP1, PSMB8, PSMC3IP, PSMD7, PSMD8, PSMG4, PSPC1, PSPH, PTCH1, PTEN, PTGER4, PTGR1, PTGS2, PTMS, PTN, PTOV1, PTP4A3, PTPRA, PTPRZ1, PUM2, PURB, PWP2, PXMP2, PYCR1, PYCR2, PYGB, PYGL, QDPR, QPCTL, QPRT, QSOX1, QTMAN, QTRT2, RAB17, RAB1A, RAB21, RAB22A, RAB27A, RAB29, RAB2B, RAB30, RAB3IP, RAB5C, RABAC1, RABEPK, RABGAP1L, RABGGTA, RAC1, RACGAP1, RAD50, RAD51AP1, RAD54L2, RAF1, RAI14, RALA, RALB, RALGAPA1, RAMP1, RAP1GAP, RAP2C, RAPGEF2, RAPGEF5, RASAL2, RASD1, RASD2, RASGRP3, RASSF1, RASSF2, RBCK1, RBFOX2, RBKS, RBM12, RBM42, RBM4B, RBM7, RBMS1, RBMS2, RBPMS, RBPMS2, RCAN1, RCAN3, RCC2, RCE1, RCL1, RCN3, RDH10, RDH5, RECK, RECQL4, REEP4, REG1A, REG3G, RELL1, RELL2, REP15, RER1, RERE, REV1, REXO1, RFC2, RFC3, RFC4, RFC5, RFLNB, RFX5, RGL1, RGMB, RGS16, RGS20, RGS3, RGS4, RHOBTB1, RHOBTB3, RHOC, RHOG, RHOQ, RHPN2, RILPL2, RIMKLB, RIMS2, RINL, RIPOR2, RLBP1, RNASE1, RNASEH1, RNASEH2A, RNASEL, RNASET2, RND2, RNF103, RNF149, RNF175, RNF187, RNF213, RNF34, RNF38, RNF4, RNGTT, RNPEPL1, RP9, RPA1, RPA2, RPA3, RPAIN, RPF1, RPGR, RPIA, RPL13A, RPL17, RPL28, RPL29, RPL36, RPL36A, RPL39L, RPL41, RPN1, RPP25, RPP40, RPRD2, RPS15, RPS26, RPS6KA5, RRAS, RRBP1, RRM1, RRM2, RRP1B, RSAD1, RSBN1, RSPH9, RTL8A, RTL8B, RTL8C, RTN4, RTP4, RUMY4, RUNX2, RWDD4, RXRG, S100A10, S100A11, S100A13, S100B, S100Z, S1PR5, SACK1D, SAE1, SAGE1, SALL2, SAMD4A, SAMD4B, SAMD5, SAP30, SARNP, SAT1, SCAND1, SCARB1, SCARF2, SCG2, SCIN, SCLY, SCO2, SCUBE3, SCYL1, SDCCAG8, SDF2, SDF2L1, SDHC, SEC13, SEC14L4, SEC22A, SEC23A, SEC23IP, SEC24D, SEC31A, SEC61A1, SEC61A2, SEC61B, SEC62, SECISBP2L, SEL1L3, SELENBP1, SELENOI, SELENOK, SELENON, SEMA3A, SEMA3B, SEMA3C, SEMA3E, SEMA4F, SEMA5A, SEMA6A, SEPSECS, SEPTIN5, SERBP1, SERF2, SERINC3, SERPINA1, SERPINA5, SERPINB1, SERPINB8, SERPIND1, SERPINI1, SERTAD2, SESN1, SESN2, SESN3, SF3A3, SFXN1, SGCD, SGCE, SGK3, SGO1, SGSM3, SH2D4A, SH3BGRL, SH3GL1, SH3GLB1, SH3PXD2A, SH3TC1, SHF, SHISA2, SHMT1, SHQ1, SIDT2, SIK3, SINHCAF, SIPA1, SIPA1L2, SIX4, SKA2, SKP2, SLC10A3, SLC10A7, SLC12A2, SLC12A4, SLC14A1, SLC16A10, SLC16A2, SLC16A4, SLC17A9, SLC19A3, SLC1A5, SLC20A2, SLC22A5, SLC23A2, SLC24A3, SLC25A12, SLC25A20, SLC25A24, SLC25A25, SLC25A29, SLC25A3, SLC25A37, SLC25A40, SLC25A43, SLC25A44, SLC26A2, SLC26A6, SLC2A6, SLC30A1, SLC31A1, SLC33A1, SLC35A2, SLC35A4, SLC35B1, SLC35B3, SLC35C1, SLC35D2, SLC35E3, SLC35F1, SLC35G2, SLC37A3, SLC38A10, SLC38A11, SLC38A12, SLC39A10, SLC39A11, SLC41A2, SLC43A2, SLC44A3, SLC45A1, SLC45A4, SLC46A1, SLC49A4, SLC4A3, SLC4A7, SLC52A2, SLC5A3, SLC5A4, SLC6A15, SLC75A1, SLC7A11, SLC7A2, SLC7A8, SLC9A1, SLC9A6, SLC9A7, SLCO3A1, SLCO4A1, SLMAP, SLN, SMAD5, SMAD6, SMAD7, SMAGP, SMARCA4, SMARCD1, SMC4, SMO, SMPDL3A, SMTN, SMURF1, SMYD2, SNAI1, SNAP23, SND1, SNUPN, SNURF, SNX1, SNX11, SNX22, SNX3, SNX5, SNX8, SOCS2, SOCS5, SORBS2, SORL1, SOX13, SOX18, SOX4, SOX8, SP100, SP4, SPAG1, SPAG4, SPAG5, SPAG7, SPANXA2, SPARC, SPATA6, SPATS1, SPATS2, SPC24, SPC25, SPCS3, SPDL1, SPIN4, SPIRE1, SPNS1, SPOP, SPP1, SPRR2D, SPRR2F, SPTBN1, SQLE, SQOR, SRA1, SRD5A1, SRGAP1, SRGAP2, SRGAP3, SRGN, SRI, SRM, SRPX2, SRRD, SSBP2, SSR2, ST3GAL6, ST6GAL1, ST6GALNAC2, ST8SIA5, STAG1, STAMBPL1, STARD7, STAT1, STAT3, STAT5B, STAT6, STEAP3, STIL, STIMATE, STING1, STK16, STK32A, STK32B, STK35, STK38, STMN1, STMN2, STMN3, STOX2, STT3A, STT3B, STX12, STX1A, STX5, STXBP1, STXBP6, SUGP2, SUGT1, SULF1, SUPT20H, SUPT4H1, SUPT5H, SUSD2, SUSD6, SUV39H1, SV2A, SWAP70, SYDE1, SYN3, SYNJ1, SYNJ2, SYNJ2BP, SYNM, SYPL1, SYT11, SYT15, SYVN1, TACC1, TACC2, TACC3, TADA2B, TAF1L, TAGLN3, TAOK2, TAOK3, TAPBP, TARBP2, TATDN3, TAX1BP3, TBC1D10B, TBC1D14, TBC1D17, TBC1D19, TBC1D20, TBC1D24, TBC1D2B, TBC1D9, TBL1X, TBL1XR1, TBL2, TBX2, TCEA2, TCF20, TCF25, TCF7L1, TCIRG1, TCP11, TCP11L1, TCTA, TDO2, TEAD2, TEK, TENT5A, TENT5B, TES, TESC, TESK1, TEX2, TF, TFAM, TFAP2C, TFAP2E, TFDP2, TFPI, TFRC, TGFA, TGFBI, TGFBR2, TGFBR3, TGIF1, TGM2, THBS1, THOC7, THUMPD1, TICAM2, TIMELESS, TIMM17B, TIMP3, TIPE1, TIPRL, TJP2, TK1, TK2, TLCD3A, TLE2, TM2D2, TM4SF1, TM4SF18, TM4SF19, TMC6, TMCC2, TMCO6, TMED1, TMED10, TMED3, TMED4, TMED7, TMED9, TMEM101, TMEM106C, TMEM109, TMEM117, TMEM119, TMEM131, TMEM131L, TMEM135, TMEM144, TMEM145, TMEM150A, TMEM158, TMEM161A, TMEM165, TMEM170B, TMEM171, TMEM179B, TMEM18, TMEM181, TMEM198, TMEM203, TMEM214, TMEM231, TMEM255B, TMEM39A, TMEM42, TMEM43, TMEM45A, TMEM47, TMEM50A, TMEM50B, TMEM62, TMEM63A, TMEM63B, TMEM64, TMEM86A, TMEM87B, TMOD1, TMSB15A, TMT1B, TMTC3, TMTC4, TNC, TNFAIP3, TNFRSF10B, TNFRSF12A, TNFRSF19, TNFRSF1A, TNFRSF25, TNFSF12, TNK2, TNPO1, TNPO3, TNRC6A, TNRC6B, TOGARAM1, TOM1, TOM1L2, TOP2A, TP53I13, TP53I3, TP53INP2, TPD52L1, TPM1, TPM2, TPR, TPST2, TPTE2, TPX2, TRADD, TRAIP, TRAK1, TRAK2, TRIAP1, TRIB2, TRIL, TRIM26, TRIM3, TRIM47, TRIM5, TRIM68, TRIM9, TRIML2, TRIOBP, TRIP13, TRIP4, TRMT10A, TRMT5, TROAP, TRPC4AP, TRPS1, TRPV2, TRPV4, TSC22D4, TSKU, TSPAN10, TSPAN14, TSPAN6, TSPYL2, TTC32, TTLL12, TTLL7, TTPAL, TTYH3, TUB, TUBA1A, TUBB2A, TUBB2B, TUBB3, TUBB6, TULP3, TUT7, TWF2, TXK, TXNDC11, TXNDC5, TYK2, TYMS, TYR, UAP1L1, UBAP1, UBAP2, UBAP2L, UBASH3B, UBE2C, UBE2D3, UBE2G1, UBE2J1, UBE2M, UBE2N, UBE2T, UBE2V2, UBE2Z, UBE4B, UBL3, UBP1, UBQLN4, UBR7, UBTD1, UCN2, UGCG, UGP2, UGT8, UHMK1, ULK1, UNC119B, UNC93B1, UNG, UPP1, UQCRH, USP13, USP14, USP37, USP46, USP5, UVSSA, VAMP8, VARS1, VASN, VAT1L, VCAN, VCL, VHL, VIM, VPS25, VPS26B, VPS33A, VPS36, VPS37B, VPS4A, VRK3, VSNL1, WAC, WARS2, WASF3, WDR26, WDR33, WDR55, WDR62, WDR7, WDR90, WDSUB1, WEE1, WFS1, WIPI1, WNT5A, WSB2, WT1, XBP1, XKR8, XPO6, XPR1, XRCC3, XYLB, XYLT1, XYLT2, YIF1A, YTHDF1, YWHAH, ZBED4, ZBTB42, ZBTB44, ZBTB45, ZCCHC14, ZCCHC24, ZDHHC12, ZDHHC14, ZDHHC16, ZDHHC18, ZDHHC9, ZFAND1, ZFAND3, ZFAND5, ZFP36, ZFP90, ZGPAT, ZIC2, ZMAT5, ZMIZ1, ZMYM3, ZMYND11, ZNF185, ZNF22, ZNF232, ZNF264, ZNF266, ZNF268, ZNF277, ZNF280C, ZNF280D, ZNF317, ZNF362, ZNF385A, ZNF426, ZNF462, ZNF503, ZNF511, ZNF521, ZNF559, ZNF562, ZNF598, ZNF629, ZNF654, ZNF664, ZNF697, ZNF706, ZNF746, ZNF775, ZNF805, ZNF841, ZNHIT3, ZSCAN32, ZSWIM4, ZSWIM8, ZWINT, ZYX, ZZEF1

Column: oncotarget-07-36711-s002.xlsx-Table_S4-Validated_Genes_Differentially_expressed_genes_between_RMEL3_High_and_Low_groups_that_were_validated_by_microarray_analysis_of_RMEL3-silenced_cells
Caption: change <-2 or >2, adj. p-value <0.00001, n= 260 genes; Figure 3B and 3C; **Supplementary Table S1**
Genes (311): ABCB1, ACAT2, ADAT1, ADGRE1, ADK, ADRA2A, AEBP1, AFAP1L1, AFAP1L2, AIF1L, AKR1C2, ANKRD10, ANKRD29, ANKRD9, ANXA6, AP3M2, APOD, APP, ARHGAP22, ARHGAP30, ARHGDIB, ARHGEF16, ARHGEF6, ARL4A, ARNT2, ART3, ATP1B2, ATP5MJ, ATP6V0B, BAALC, BCL2, BEST1, BMP8B, BTBD3, C3orf70, CADM1, CBX6, CBX7, CCDC107, CCDC50, CCL2, CCN6, CD68, CDC42EP2, CDH15, CDKAL1, CHCHD10, CHRNA6, CILK1, CITED1, CKMT1A, CLMN, COL13A1, COL6A3, COL9A3, COMTD1, CORO1A, CREB5, CROT, CSGALNACT1, CSPG5, CSRP1, CSRP2, CSTB, CTDSPL, CTSC, CTSF, CXXC5, CYFIP2, DCBLD1, DCT, DERL2, DGKA, DHRS1, DNAH9, DNER, DUSP10, DUSP6, ELOVL4, ENC1, EPHA3, ERP29, FABP4, FAM180A, FAM53A, FARP2, FBXL18, FCGR2A, FGF13, FGF2, FGFRL1, FKBP15, FMNL2, FOSL1, FOXO3, FREM1, FRMD3, FUCA1, FZD7, FZD9, GAS7, GBA1, GCNT2, GLCE, GLIPR1, GLRX, GLT8D2, GMCL1, GNG2, GNG4, GPX3, GTF2IRD2B, H2AC6, H4C14, HAPLN1, HAS3, HERPUD1, HIP1, HLA-DMA, HLA-DMB, HMOX1, HPS5, HSPA12A, ICA1, ICAM3, IGFBP3, IGSF11, IL21R, INPP5D, ITGA5, ITGB3, ITPR1, ITPRID2, JMY, KANK2, KAT2B, KBTBD7, KCNK5, KCNK6, KLF2, KRT15, KRT80, LACTB, LAMA4, LAMB1, LCN2, LCP1, LEPROT, LHFPL2, LIPA, LMTK3, LPGAT1, LRATD2, LRP3, LY96, LYPD1, MAGEA1, MAMDC2, MAN1A2, MBLAC2, MEGF8, MGLL, MGP, MICAL1, MICB, MLKL, MMP1, MMP3, MPZ, MRGPRX3, MRPS6, MYO1D, MYOF, MZF1, NAGK, NANOS1, NCALD, NFIA, NICOL1, NID1, NKD1, NLGN1, NPAS1, NPL, NPW, NRP1, OAF, OLIG1, OSBPL10, OSMR, P2RX4, P2RX6, P2RX7, PCMTD2, PCOLCE, PDZD4, PDZRN3, PHLDB3, PIK3IP1, PLAUR, PLCB1, PLD6, PLEKHG1, PLEKHO1, PLP1, PNMA8A, POPDC3, PPFIBP2, PPP1R1B, PRDM1, PRKAG2, PRR4, PTCH1, PYGB, QPCTL, RAB3IP, RASD1, RASGRP3, RCAN3, REG1A, REG3G, RFLNB, RGS16, RHOBTB3, RHOG, RHPN2, RLBP1, RNF149, RPGR, RXRG, S100A11, S100B, SAP30, SCARB1, SEC13, SEC14L4, SEC61A2, SEC61B, SECISBP2L, SELENBP1, SERF2, SERPINA5, SGK3, SIPA1L2, SLC12A2, SLC14A1, SLC1A5, SLC26A2, SLC2A6, SLC31A1, SLC41A2, SLC5A3, SLC7A11, SNORC, SNUPN, SNX1, SNX22, SORL1, SOX8, SPAG1, SQOR, SRGN, SRI, SSBP2, STK32A, SYNM, TCIRG1, TDO2, TESC, TF, TGFA, TICAM2, TLE2, TM4SF18, TM4SF19, TMED4, TMEM170B, TMEM231, TMEM45A, TMOD1, TNC, TNFAIP3, TNFRSF19, TNFRSF25, TOM1, TRIL, TRIML2, TRPV2, TTYH3, TUB, TUBB6, UBE2N, UCN2, UHMK1, UNC119B, VAMP8, VSNL1, WDR90, WIPI1, WNT5A, WT1, XKR8, XYLT1, ZCCHC24, ZDHHC12, ZFP36, ZMIZ1, ZNF185, ZNF385A, ZNF426, ZNF462

Column: oncotarget-07-36711-s002.xlsx-Table_S4-Unnamed_4
Caption: change <-2 or >2, adj. p-value <0.00001, n= 260 genes; Figure 3B and 3C; **Supplementary Table S1**
Genes (307): ABCB1, ACAT2, ADAT1, ADGRE1, ADK, ADRA2A, AEBP1, AFAP1L1, AFAP1L2, AIF1L, AKR1C2, ANKRD10, ANKRD29, ANKRD9, ANXA6, AP3M2, APOD, APP, ARHGAP22, ARHGAP30, ARHGDIB, ARHGEF16, ARHGEF6, ARL4A, ARNT2, ART3, ATP1B2, ATP6V0B, BAALC, BCL2, BEST1, BMP8B, BTBD3, CADM1, CBX6, CBX7, CCDC107, CCDC50, CCL2, CCN6, CD68, CDC42EP2, CDH15, CDKAL1, CHCHD10, CHRNA6, CILK1, CITED1, CKMT1A, CLMN, COL13A1, COL6A3, COL9A3, COMTD1, CORO1A, CREB5, CROT, CSGALNACT1, CSPG5, CSRP1, CSRP2, CSTB, CTDSPL, CTSC, CTSF, CXXC5, CYFIP2, DCBLD1, DCT, DERL2, DGKA, DHRS1, DNAH9, DNER, DUSP10, DUSP6, ELOVL4, ENC1, EPHA3, ERP29, FABP4, FAM180A, FAM53A, FARP2, FBXL18, FCGR2A, FGF13, FGF2, FGFRL1, FKBP15, FMNL2, FOSL1, FOXO3, FREM1, FRMD3, FUCA1, FZD7, FZD9, GAS7, GBA1, GCNT2, GLCE, GLIPR1, GLRX, GLT8D2, GMCL1, GNG2, GNG4, GPX3, GTF2IRD2B, H2AC6, H4C14, HAPLN1, HAS3, HERPUD1, HIP1, HLA-DMA, HLA-DMB, HMOX1, HPS5, HSPA12A, ICA1, ICAM3, IGFBP3, IGSF11, IL21R, INPP5D, ITGA5, ITGB3, ITPR1, ITPRID2, JMY, KANK2, KAT2B, KBTBD7, KCNK5, KCNK6, KLF2, KRT15, KRT80, LACTB, LAMA4, LAMB1, LCN2, LCP1, LEPROT, LHFPL2, LIPA, LMTK3, LPGAT1, LRATD2, LRP3, LY96, LYPD1, MAGEA1, MAMDC2, MAN1A2, MBLAC2, MEGF8, MGLL, MGP, MICAL1, MICB, MLKL, MMP1, MMP3, MPZ, MRGPRX3, MRPS6, MYO1D, MYOF, MZF1, NAGK, NANOS1, NCALD, NFIA, NID1, NKD1, NLGN1, NPAS1, NPL, NPW, NRP1, OAF, OLIG1, OSBPL10, OSMR, P2RX4, P2RX6, P2RX7, PCMTD2, PCOLCE, PDZD4, PDZRN3, PHLDB3, PIK3IP1, PLAUR, PLCB1, PLD6, PLEKHG1, PLEKHO1, PLP1, PNMA8A, POPDC3, PPFIBP2, PPP1R1B, PRDM1, PRKAG2, PRR4, PTCH1, PYGB, QPCTL, RAB3IP, RASD1, RASGRP3, RCAN3, REG1A, REG3G, RFLNB, RGS16, RHOBTB3, RHOG, RHPN2, RLBP1, RNF149, RPGR, RXRG, S100A11, S100B, SAP30, SCARB1, SEC13, SEC14L4, SEC61A2, SEC61B, SECISBP2L, SELENBP1, SERF2, SERPINA5, SGK3, SIPA1L2, SLC12A2, SLC14A1, SLC1A5, SLC26A2, SLC2A6, SLC31A1, SLC41A2, SLC5A3, SLC7A11, SNUPN, SNX1, SNX22, SORL1, SOX8, SPAG1, SQOR, SRGN, SRI, SSBP2, STK32A, SYNM, TCIRG1, TDO2, TESC, TF, TGFA, TICAM2, TLE2, TM4SF18, TM4SF19, TMED4, TMEM170B, TMEM231, TMEM45A, TMOD1, TNC, TNFAIP3, TNFRSF19, TNFRSF25, TOM1, TRIL, TRIML2, TRPV2, TTYH3, TUB, TUBB6, UBE2N, UCN2, UHMK1, UNC119B, VAMP8, VSNL1, WDR90, WIPI1, WNT5A, WT1, XKR8, XYLT1, ZCCHC24, ZDHHC12, ZFP36, ZMIZ1, ZNF185, ZNF385A, ZNF426, ZNF462
